Paper: PMC6995398
Source: Rummagene, which extracts columns of genes from supplementary tables. Genes are given as human symbols even where the study used another organism, and not in the table's order.

Column: jcav11p1315.nxml--Target
Caption: In addition to the above important genes, there are about thirty miR-18**3**  Genes that have been shown to have a targeting relationship with miR-183 and their functions in the corresponding cancer types or cell linesPDCD4PDCD6MMP-9MTA1VIL2(Ezrin)ErbinSOCS6ITGB1UVRAGFOXO1RAD50KLK3, PSASMAD4MICA,MICBBmi-1LRP-6EGR1PTENADAM17, NFK-βDKK-3TCF12PIK3CAAXIN2CPEB1LRIG1RB1PTPNABCA1NEFLFOXF2RAB40B ,RAB21PP2A-Cα, PP2A-Cβ, PP2A-B56-γIDH2TIAM1KIF2AIRS1BTG1NF-KB1
Genes (27): ABCA1, AXIN2, BTG1, CPEB1, EGR1, FOXF2, FOXO1, IDH2, IRS1, ITGB1, KIF2A, LRIG1, LRP6, MMP9, MTA1, NEFL, PDCD4, PDCD6, PIK3CA, PTEN, RAD50, RB1, SMAD4, SOCS6, TCF12, TIAM1, UVRAG
